Paper: PMC13464554
Gene lists read by software from the paper's tables and supplementary files (Rummagene). Names were converted to human gene symbols, whatever the organism studied; row order is not kept.

Column: ADVS-9999-e77077-s003.docx-2-Gene_name; ADVS-13-e77077-s003.docx-2-Gene_name
Genes (20): ACTG1, ELOF1, ERH, MYL6, OSTN, OTUD6A, PINK1, PRDX1, RPL12, RPLP0, RPLP1, RPLP2, RPS7, SNRPE, SNU13, TUBA1A, TUBA1B, TUBB4B, VIM, XXYLT1
